Gene lists read by software from the paper's tables and supplementary files (Rummagene). Names were converted to human gene symbols, whatever the organism studied; row order is not kept.

Genes (246): AGER, AGRP, ANGPT1, ANGPT2, ANXA1, AREG, BDNF, BMP7, BST2, C1QA, CALCA, CCL1, CCL11, CCL13, CCL14, CCL15, CCL16, CCL17, CCL19, CCL2, CCL20, CCL21, CCL22, CCL23, CCL24, CCL25, CCL26, CCL27, CCL28, CCL3, CCL4, CCL5, CCL7, CCL8, CD200, CD200R1, CD27, CD274, CD276, CD3E, CD4, CD40, CD40LG, CD46, CD70, CD80, CD83, CD93, CEACAM5, CHI3L1, CNTF, CRP, CSF1, CSF1R, CSF2, CSF2RB, CSF3, CSF3R, CST7, CTF1, CTLA4, CTSS, CX3CL1, CXADR, CXCL1, CXCL10, CXCL11, CXCL12, CXCL13, CXCL14, CXCL16, CXCL2, CXCL3, CXCL5, CXCL6, CXCL8, CXCL9, EGF, EPO, FASLG, FGF19, FGF2, FGF21, FGF23, FLT1, FLT3LG, FLT4, FTH1, FURIN, GDF15, GDF2, GFAP, GRN, GZMA, GZMB, HAVCR1, HGF, HLA-DRA, ICAM1, ICOSLG, IFNA2, IFNB1, IFNG, IFNL1, IFNW1, IKBKG, IL10, IL10RB, IL11, IL12B, IL12RB1, IL13, IL13RA2, IL15, IL15RA, IL16, IL17A, IL17B, IL17C, IL17F, IL17RA, IL17RB, IL18, IL18BP, IL18R1, IL19, IL1B, IL1R1, IL1R2, IL1RN, IL2, IL20, IL22, IL24, IL27, IL2RA, IL2RB, IL32, IL33, IL33R, IL34, IL36A, IL36B, IL36G, IL3RA, IL4, IL4R, IL5, IL5RA, IL6, IL6R, IL6ST, IL7, IL7R, IL9, IRAK4, KDR, KITLG, KLRK1, KNG1, LAG3, LAMP3, LCN2, LGALS9, LIF, LILRB2, LTA, MDK, MERTK, MICA, MICB, MIF, MMP1, MMP12, MMP3, MMP8, MMP9, MPO, MUC16, NAMPT, NCR1, NEFL, NGF, NTF3, OSM, OSMR, PDCD1, PDCD1LG2, PDGFA, PDGFB, PGF, PTX3, S100A12, S100A9, SAA1, SCG2, SDC1, SELE, SELP, SIRPA, SLAMF1, SPP1, TAFA5, TEK, TGFB1, TGFB3, THBS2, THPO, TIMP1, TIMP2, TLR3, TNF, TNFRSF11A, TNFRSF11B, TNFRSF13B, TNFRSF13C, TNFRSF14, TNFRSF17, TNFRSF18, TNFRSF1A, TNFRSF1B, TNFRSF21, TNFRSF4, TNFRSF8, TNFRSF9, TNFSF10, TNFSF11, TNFSF12, TNFSF13, TNFSF13B, TNFSF14, TNFSF15, TNFSF18, TNFSF4, TNFSF8, TNFSF9, TREM1, TREM2, VCAM1, VEGFA, VEGFC, VEGFD, VSNL1, VSTM1, WNT16, WNT7A
Column: NIHMS2080209-supplement-3.xlsx-csf_aSAH_v_time-feature_id; NIHMS2080209-supplement-3.xlsx-plasma_aSAH_v_time-feature_id; NIHMS2080209-supplement-3.xlsx-plasma_aSAH_v_controls-feature_id

Paper: PMC12101561
